Gene lists read by software from the paper's tables and supplementary files (Rummagene). Names were converted to human gene symbols, whatever the organism studied; row order is not kept.

Genes (10): NSMCE3 NSMCE4A MLF2 SMC6 NSMCE2 SMC5 FANCI TUFT1 NSMCE1 CPD
Column: EMBR-21-e48222.nxml--Protein_ID
Caption: of SMC5, along with a few other proteins of interest, among which FANCI (Table **1**)  FLAG‐SMC5 IP‐MSSMC5NSMCE3NSMCE1NSMCE4ASMC6NSMCE2TUFT1MLF2CPDFANCI

Paper: PMC7001510
